Paper: PMC3867943
Gene lists read by software from the paper's tables and supplementary files (Rummagene). Names were converted to human gene symbols, whatever the organism studied; row order is not kept.

Column: fphys-04-00350.nxml--Gene
Caption: pRTA in the context of other proximal tubule transport defects are shown in Table **3**  Genetic causes of pRTA with additional proximal tubule transport abnormalitiesCLCN5aOCRL1ATP7BGALTALDOBFAHCTNSSLC2A2MMABPCARSAComplex IVb
Genes (11): ALDOB, ARSA, ATP7B, CLCN5, CTNS, FAH, GALT, MMAB, OCRL, PC, SLC2A2
